Paper: PMC11358235
Source: Rummagene, which extracts columns of genes from supplementary tables. Genes are given as human symbols even where the study used another organism, and not in the table's order.

Column: 726_2024_Article_3417.nxml-Table_1-Human_gene_name
Genes (11): SLC6A19 SLC6A17 SLC7A8 SLC7A9 SLC7A6 SLC43A2 SLC25A44 SLC7A5 SLC7A7 SLC6A15 SLC43A1
